Paper: PMC13681406
Source: Rummagene, which extracts columns of genes from supplementary tables. Genes are given as human symbols even where the study used another organism, and not in the table's order.

Column: mmc2.xlsx-Volcano_Plot_Categories-Gene
Genes (572): ABCA2 ABCF2 ABL1 ACACA ACLY ACSL3 ACTR2 ACTR3 ADARB1 ADD3 ADGRA2 ADIPOR2 ADNP ADORA2A AGBL4 AGER AGT AGTPBP1 AK4 ALDH1L1 ALDOA AMER1 ANKRD6 APP AQP4 ARHGAP35 ARHGEF28 ARPC5L ARX ASCL1 ASNS ASPM ATF5 ATP2A2 ATP5MC1 ATP6AP2 ATP6V0C ATP6V1C2 ATP6V1D ATP7A AURKA AXIN2 B4GALT5 B4GALT6 BAMBI BCAT1 BHLHE40 BMAL1 BMP2 BMP7 BRINP1 BTG2 BUB1 C12orf57 C1QA C5AR1 CACYBP CALR CANX CAPRIN2 CCAR2 CCDC134 CCDC39 CCN4 CCND1 CCNF CCNG1 CCT6A CD9 CDC25A CDC73 CDH11 CDH3 CDK5 CDK6 CDKN1A CEND1 CFH CFP CHRNB2 CNP CNTF CNTN1 CNTN2 CNTNAP1 COL1A1 COPS5 CORO1A CRBN CRK CRKL CSNK1D CSNK1E CSNK1G1 CSNK1G2 CSNK1G3 CSNK2A1 CSPG4 CTDNEP1 CTH CTSC CXCR4 CYB5B CYP51A1 DAAM2 DAB2 DACT1 DAPK3 DAPP1 DCC DCLK2 DCX DDIT3 DDIT4 DDX39A DDX3X DEPDC1B DHCR24 DHCR7 DHFR DISC1 DIXDC1 DKK1 DKK2 DLK1 DLL1 DLX5 DRAXIN DRD1 DRD2 EBP EDA EDEM1 EEF1E1 EGF EGFR EGLN3 EIF2B1 EIF2B2 EIF2B3 EIF2B4 EIF2B5 EIF2S2 ELOVL5 ELOVL6 ENO1 EOMES EPHA4 EPHB1 EPHB2 EPHB3 EPRS1 ERBB3 ERCC2 ERO1A ETF1 FA2H FADS1 FADS2 FAM53B FBXO45 FDXR FEZF2 FGF10 FGF2 FGF8 FGF9 FGFR2 FGL2 FKBP2 FOXG1 FPR2 FRAT1 FZD9 G6PD GABRB1 GAPDH GATA2 GBA2 GBE1 GBX2 GCLC GFAP GGA2 GID8 GJA1 GLA GLI2 GLRX GLUL GMPS GOT1 GPC3 GPC5 GPI GPM6B GRN GSK3B GSKIP GSR GSTP1 GTF2H1 HES5 HES6 HHEX HK2 HMBS HMGCR HMGCS1 HPRT1 HSP90B1 HSPA4 HSPA5 HSPA9 HSPD1 HSPE1 ID2 ID4 IDH1 IDI1 IFI30 IFNG IFNGR1 IFRD1 IGFBP5 IL1B IL6 ILK IMMT INSIG1 INSM1 ITGB2 JRK JUP KANK1 KCNJ10 KIFBP KRAS LAMB2 LAMC3 LBX2 LDHA LDLR LEF1 LEP LGMN LGR4 LGR5 LGR6 LHX6 LHX8 LPAR1 LRP1 LRRK1 LRRK2 LTA4H LYN LYPD6 M6PR MACF1 MAG MAP2 MAP2K3 MAPT MBD2 MBP MCM2 MCM4 ME1 MED12 MESD MFNG MIOS MLLT11 MLLT3 MLST8 MOG MTHFD2 MTHFD2L MYC MYCBP2 MYRF NAGLU NAMPT NANOS1 NCSTN NDEL1 NDNF NEK4 NEUROD1 NEUROD2 NEUROG1 NEUROG2 NF1 NFIA NFIB NFIC NFIL3 NFIX NFKB1 NFKBIB NFYC NHERF1 NHLH1 NHLH2 NIBAN1 NIN NKD1 NKX2-2 NKX6-2 NLE1 NMT1 NOTUM NOVA2 NPY NR1D1 NR2E1 NR4A2 NRARP NRBP1 NRBP2 NRP1 NRP2 NSUN5 NTRK2 NUFIP1 NUP205 NUPR1 OGDH OLIG1 P4HA1 PAFAH1B1 PALS1 PBXIP1 PCDH11Y PDAP1 PDGFRA PDK1 PFKL PGK1 PGM1 PHGDH PHOX2B PIK3R3 PIN1 PITPNB PLEKHA4 PLK1 PLOD2 PLP1 PLXNA1 PLXNA3 PLXNA4 PNO1 PNP POLR3G POU3F2 POU5F1 PPA1 PPIA PPM1A PPM1B PPM1N PPP1R15A PPP2R3A PRDM15 PRDM8 PRDX1 PRKCA PSAT1 PSEN1 PSMA3 PSMA4 PSMB5 PSMC2 PSMC4 PSMC6 PSMD12 PSMD13 PSMD14 PSME3 PSMG1 PSPH PTEN PTK7 QDPR RAB1A RAC1 RAC3 RAPGEF2 RBPJ RDH11 RECK RIT1 RNF146 RNF220 RNF43 ROBO1 ROBO2 RPA1 RPL12 RPL27 RPL6 RPLP1 RPN1 RPS12 RPS14 RRM2 RRP9 RSPO1 RSPO2 RSPO3 RSPO4 RUVBL1 S100A8 S100A9 S100B SALL1 SBNO1 SC5D SCD SCEL SCN1B SCYL2 SDF2L1 SEC11A SEMA3E SEMA5A SERP1 SERPINH1 SFRP1 SFRP2 SFRP4 SHH SHMT2 SKAP2 SKI SLA SLC1A2 SLC1A3 SLC1A4 SLC1A5 SLC2A1 SLC2A3 SLC37A4 SLC4A10 SLC6A6 SLC7A11 SLC7A5 SLIT1 SLIT2 SLIT3 SMAD3 SMARCA4 SMO SMURF2 SORD SOX1 SOX10 SOX11 SOX4 SOX9 SP5 SPARCL1 SPAST SPG11 SPIN1 SPIN4 SPTBN4 SQLE SQSTM1 SRC SRD5A1 SSR1 STARD4 STC1 STIP1 STMN2 SULF1 SULF2 SYTL2 SZT2 TAOK1 TBK1 TBL1X TBL1XR1 TCEA1 TCF7 TCTN1 TENM4 TERT TES TFRC TGFB1 TLR2 TLR4 TM7SF2 TMEM132A TMEM198 TMEM9 TMEM97 TNF TNKS TNKS2 TOMM40 TPI1 TPPP TREM2 TRIB3 TRPM4 TSKU TSPAN2 TTBK1 TTC21B TTC36 TUBA4A TUBB3 TUBG1 TXNRD1 UBB UBE2B UBE2D3 UBR5 UCHL5 UFM1 UNG UQCRQ USO1 USP34 USP46 USP47 USP8 VCP VIM VLDLR VPS35 WARS1 WASF3 WDR20 WDR47 WDR48 WLS WNK1 WNK2 WNK3 WNT1 WNT10A WNT10B WNT11 WNT16 WNT2 WNT2B WNT3 WNT3A WNT4 WNT5A WNT5B WNT6 WNT7A WNT7B WNT8B WNT9A WNT9B XBP1 XIAP YAP1 YKT6 ZBED3 ZEB2 ZMIZ1 ZNF488 ZRANB1
